Paper: PMC9205910
Gene lists read by software from the paper's tables and supplementary files (Rummagene). Names were converted to human gene symbols, whatever the organism studied; row order is not kept.

Column: 41467_2022_31197_MOESM15_ESM.xlsx-Figure_5b-Figure_5b; 41467_2022_31197_MOESM8_ESM.xlsx-Figure_5b-SYMBOL
Caption: HERVH RNA is part of the transcriptional circuitry regulating pluripotency13,1**5**  Supplementary Data 5
Genes (521): ABCA4 ABCB8 ACCS ACOT11 ACP7 ADAMTS4 ADAMTSL5 ADAT3 ADGRA2 ADORA1 AJM1 ALDH4A1 ALKBH6 ALOX15 ALPK2 AMOTL1 ANK1 ANKRD63 AOAH AOC1 AP1B1 AP3B2 APC2 APEH APOBEC3C APOD ARC ARFRP1 ARHGEF19 ARMC7 ARPC4 ART5 ATOH8 ATP2A3 ATP8B3 B4GALNT1 BBLN BCAR1 BCAS3 BCAS4 BCL2L11 BDKRB2 BEGAIN BIN2 BMERB1 BMP4 BMP6 BRD3OS C11orf24 C1QL1 C1QL4 C1QTNF8 C1orf226 C2CD3 C5AR1 CABP1 CACNA1G CAPN5 CARMIL2 CARNS1 CAVIN1 CCDC163 CCDC3 CCDC71L CCL26 CCM2L CD300C CD7 CD99L2 CDCP1 CDK5 CDKN2B CEBPA CFAP157 CHST1 CHST11 CHST13 CHST14 CHST15 CHST2 CIMIP2C CNN2 CNTNAP1 COL17A1 COQ10A CORO1A CORO2B CPLX2 CPT1C CRAT CRIP2 CRISPLD2 CRLF1 CRYM CSNK1E CSPG4 CSRNP2 CSRP1 CST6 CTIF CTSD CTXN1 CYB561A3 CYBC1 CYP4F22 CYRIA DAGLA DENND5A DGLUCY DHRS2 DIO3 DISP3 DKK1 DLGAP4 DLK1 DLX2 DLX4 DNAJB13 DNAJC30 DNMBP DOC2B DRAXIN DUSP18 DUSP2 E2F2 EBI3 EDA EDN2 EEPD1 EFHD1 EFR3B EHD2 ELK1 ELOVL1 EML1 EMX1 ENC1 ENHO EOMES EPDR1 EPHX1 ETNK2 ETV4 EVA1B EVI5L F8A1 FAM131A FAM219A FAM222A FAM234A FAM43A FAM89B FBF1 FBLN5 FBXO42 FCGRT FCHO1 FERMT1 FLYWCH1 FNDC1 FNDC4 FOXC1 FOXD1 FOXL1 FOXN4 FSCN2 FSTL4 FUZ FZD9 G6PD GAS2L1 GATA6 GBX2 GDF15 GFPT2 GGT5 GLI1 GLI2 GLRX GPC1 GPR162 GRHL3 GRIK4 GRIN2C GYS1 HBEGF HCN2 HEG1 HEY2 HIVEP3 HOXC5 HPCAL4 HS1BP3 HTR1B HYAL1 HYAL3 ICAM4 ID3 IFFO2 IFITM2 IFNGR2 IGFBP3 IGFBP5 IGFBP6 IL17RC INPP5K INSYN1 IRF2BPL ISLR ISYNA1 ITGA7 ITGB4 KCNH3 KCNH6 KCNIP3 KCNN4 KCTD17 KIAA0040 KIF3C KLF14 KLF2 KLHDC7A KREMEN1 KREMEN2 KRT38 KRT81 KSR2 LAMA4 LDHD LGI3 LHX2 LIMS2 LIX1L LOXL4 LPCAT3 LRP10 LRRC10B LRRC32 LRRC73 LTK LYPD5 LYRM9 MAD2L2 MAFA MAML3 MAP3K11 MAP4K2 MAPK8IP1 MAT1A MBLAC1 MC1R MDGA1 MED16 MED20 MEF2D MFSD2A MICAL1 MOV10 MRC2 MRO MS4A15 MSRB1 MSRB3 MT1B MT1X MT2A MXD4 MXRA7 MYADM MYBPH MYEOV MYL9 MYLK MYO7A NCDN NDRG3 NEBL NEO1 NES NEURL1B NFATC4 NGEF NGFR NKD1 NLRP1 NLRP6 NOS1AP NPAS1 NPLOC4 NR2F1 NR2F2 NR4A2 NR5A2 NRGN NTNG2 NUAK2 NUDT18 NXPH4 OGDH OGDHL OLFM1 ONECUT3 OSBP2 PALM PAQR4 PAQR7 PARP3 PCBP4 PDE2A PDGFB PDK2 PDLIM2 PDLIM3 PDLIM7 PEDS1 PHF19 PHOSPHO1 PIGQ PITPNM1 PLA2G15 PLAUR PLCD1 PLLP PLPP3 PNMA1 PODNL1 POLD4 PORCN PPFIA4 PPM1M PPOX PPP1R1A PREX1 PRF1 PRKCG PRODH PROSER2 PROSER3 PRR7 PSAPL1 PSD PSD2 PSKH1 PSMB6 PTH2 PTMS PTPN1 PTRH1 PXN PYCR2 QPRT RAB15 RAB37 RAB7B RAB8A RARG RASD2 RASL10A RBPMS2 RDH10 REEP2 RFLNB RGL1 RGMA RGS14 RGS4 RHOF RHOG RHOV RNF215 ROGDI RPE65 RTL5 RTN4RL2 RUNX1 RUSC2 S100A11 SAMD1 SAMD11 SAMD4A SARDH SBK2 SEC14L2 SEC24D SEMA3G SEMA6B SEMA7A SERPINB9 SFN SGCA SH2D2A SH3BP1 SHANK1 SHC1 SHH SIPA1 SKIDA1 SLC16A5 SLC16A6 SLC22A17 SLC35E4 SLC35F6 SLC43A2 SLC45A1 SLC60A1 SLC6A17 SLC7A8 SLCO3A1 SMARCD3 SMG9 SNAI1 SNAPC2 SNPH SORCS2 SOX18 SPACA9 SPARC SPATA20 SPATA2L SPATS2 SPDYC SPRED2 SPRR2D SPRY4 SPTSSB SRGAP1 SRRM3 SSBP3 SSC4D SSTR5 ST3GAL2 STARD8 STMN3 STRA6 SULT1A1 SULT2B1 SUSD2 SYN1 SYN3 SYNGR3 SYNM SYP SYT13 SYT5 SYTL2 TACC2 TANGO2 TBC1D10A TBC1D2 TBX4 TCF7 TEAD4 TENM3 TESC TGFB1 TGFB1I1 TGFB2 TICAM1 TIMP3 TK1 TLE2 TLN1 TMC6 TMC8 TMEM132B TMEM158 TMEM229B TMEM255B TMEM266 TMEM59L TMOD1 TMSB4X TMT1B TNFAIP1 TNFRSF1B TNFRSF6B TNFSF4 TNS1 TNS3 TOM1L2 TOX2 TRABD2B TRADD TRAPPC1 TRIB2 TRIM25 TRIM55 TRIM62 TSPAN1 TSPAN5 TSPAN7 TUBB3 TUBB4A TUBG1 TYSND1 UBE2E2 UCP2 UPK1A UPK3B USB1 USH1C UST VSIR VWA5B2 VWF WNT11 WNT16 WNT4 WWTR1 XYLT1 YPEL1 ZCCHC24 ZFYVE28 ZIC2 ZNF467 ZNF488 ZNF703 ZNF747 ZNF843 ZNRF1 ZYX

Column: 41467_2022_31197_MOESM15_ESM.xlsx-Figure_5d-Figure_5d; 41467_2022_31197_MOESM15_ESM.xlsx-Figure_5e-Figure_5e
Genes (8): EDA FZD9 KLF14 KLF2 RUNX1 SHH WNT16 WNT4

Column: 41467_2022_31197_MOESM15_ESM.xlsx-Figure_5h-Figure_5h; 41467_2022_31197_MOESM8_ESM.xlsx-Figure_5h-gene
Caption: HERVH RNA is part of the transcriptional circuitry regulating pluripotency13,1**5**  Supplementary Data 5
Genes (1486): A2M AAK1 AAMDC ABCA3 ABCA7 ABCB1 ABCG2 ABHD17A ABHD2 ABHD4 ABI3BP ABTB3 ACAA1 ACAD10 ACADVL ACAP3 ACAT1 ACAT2 ACBD4 ACBD7 ACER2 ACO1 ACO2 ACOX2 ACSL3 ACSL6 ACTL8 ACTR1B ACVR1 ACVR2B ACY1 ADAM15 ADAM8 ADAMTS10 ADAMTS13 ADAMTS14 ADAMTS7 ADAMTSL5 ADAP1 ADCK5 ADCY6 ADIRF ADM ADM2 ADPRHL1 ADRA2C AFAP1L2 AGPAT2 AGRN AIDA AIFM3 AJM1 AK8 AKR1B1 AKR1C3 AKT1 AKT1S1 ALDH3A2 ALDH3B1 ALKAL2 ALKBH6 ALOX12B ALOX15 AMIGO1 AMMECR1 ANKRD13B ANKRD2 ANKRD24 ANKRD29 ANKRD52 ANKRD62 ANLN ANO9 ANTXR1 ANTXR2 AOC1 AP1G1 AP5S1 APLP1 APOBEC3B APOLD1 APRT AQP4 ARAP1 ARHGAP4 ARHGAP40 ARHGAP5 ARHGEF1 ARHGEF9 ARK2C ARL15 ARL2 ARL5B ARL6IP5 ARL8A ARMC6 ARR3 ARRDC1 ARSA ARSK ARTN ASAH2B ASAP2 ASB3 ASIC3 ASL ASPHD1 ASPSCR1 ATAD3A ATAD3B ATP13A3 ATP2B4 ATP5F1E ATP5IF1 ATP5MF ATP6V0A4 ATP6V1B1 ATP6V1C2 AURKAIP1 AVPR2 AZIN2 B3GALT5 B4GALNT4 B4GALT6 B9D1 BACH1 BACH2 BAHD1 BANK1 BARD1 BATF3 BBC3 BBS1 BCAM BCKDHA BCL7A BCL7C BECN1 BEGAIN BEST3 BHLHA15 BHMT BICD2 BICRA BIN3 BLCAP BLTP3B BMF BMI1 BMP2K BOLA1 BORCS6 BRMS1L BRPF1 BRSK2 BTBD19 BTBD2 BTG3 C10orf95 C19orf81 C1QL3 C1QTNF12 C1QTNF2 C1QTNF6 C1RL C1orf35 C21orf91 C2orf69 C2orf78 C2orf92 C4orf46 C5orf15 C5orf22 C9orf78 CA11 CABCOCO1 CACNB4 CACNG8 CACTIN CALCOCO1 CALCRL CAPN10 CAPN12 CAPN15 CAPRIN1 CAPS CAPZA1 CARD14 CARM1 CARMIL2 CARS2 CASP10 CASP4 CASP7 CASTOR1 CATSPERG CBLL1 CBY1 CCDC107 CCDC110 CCDC12 CCDC120 CCDC124 CCDC13 CCDC137 CCDC142 CCDC159 CCDC167 CCDC183 CCDC40 CCDC43 CCDC57 CCDC74A CCDC74B CCDC88B CCDC88C CCDC9 CCDC91 CCHCR1 CCIN CCL26 CCN1 CCNB3 CCNE2 CCNO CCS CD2BP2 CD300C CD46 CD47 CD68 CD79B CD83 CDC37 CDCP1 CDH15 CDK14 CDK16 CDKAL1 CDKN2A CEBPD CELSR3 CENPF CENPQ CENPT CEP104 CEP131 CEP135 CEP164 CEP170B CERCAM CFAP157 CFAP206 CFAP276 CFD CGB5 CHAC1 CHAMP1 CHD3 CHI3L1 CHLSN CHRNA7 CHST11 CHST14 CHST7 CIAO2B CIAO3 CIDEB CIMIP2C CITED2 CKAP2 CLCN4 CLCN5 CLDN12 CLDN7 CLEC4A CLGN CLIP2 CLMB CLPP CLTB CMPK2 CNIH3 CNPY4 COBLL1 COG5 COL12A1 COL1A1 COL27A1 COL4A6 COL5A2 COL5A3 COL6A1 COL6A2 COL7A1 COL9A3 COMMD10 COQ4 COQ8B CORO1C CORO6 CPNE7 CPPED1 CPS1 CRACR2B CRB3 CREM CRIP1 CRIP2 CRISPLD2 CRK CROCC CSGALNACT1 CSK CSNK1E CST6 CTDSPL2 CTIF CTTN CTU1 CTXN1 CUL7 CXCL1 CXCR4 CYB5D2 CYB5R5 CYBA CYP4F11 CYP4F3 CYRIA CYTH4 D2HGDH DBN1 DCDC2 DCK DDIT3 DDIT4 DDN DDRGK1 DEPP1 DESI1 DGCR6 DHX37 DIABLO DIP2B DLGAP1 DLK2 DMPK DMRT1 DMWD DNAH3 DNAJB9 DNAJC13 DNAJC17 DNAL4 DNMBP DNPH1 DOC2B DOCK6 DOHH DOK4 DOT1L DPP7 DPYSL4 DRAP1 DRC4 DTX3L DUS1L DUSP5 DVL1 E2F7 EBF2 ECHDC2 ECI1 ECT2 EDF1 EEF1A2 EFNA2 EFNA3 EGFL7 EGFR EGLN3 EGR1 EGR2 EGR3 EIF3F EIF3G EIF4EBP1 ELFN1 ELFN2 ELK3 ELMO1 ELMO3 ELMOD1 ELMOD2 ELOF1 ELOVL7 EMC6 EME2 EMID1 EML3 EMX1 ENDOG ENDOV ENGASE ENKD1 ENSA ENTPD2 EOLA2 EPB41L1 EPG5 EPHA10 EPHA4 EPN1 EPPK1 ERAP2 ERI1 ESAM ESCO2 ESPN ESRRA ETFB ETS1 EVA1B EVI5 EVI5L EVL EVPL EXD3 EZH1 F2R F2RL1 F8A1 FA2H FABP4 FAM111B FAM124A FAM171A2 FAM174A FAM174C FAM185A FAM217B FAM219A FAM222B FAM227A FAM228B FAM234A FAM234B FAM32A FAM3A FAM3C FAM53A FAM78A FAM81A FBF1 FBRSL1 FBXL6 FBXL8 FBXO2 FBXO44 FBXW9 FCGBP FDFT1 FDXR FER FGD6 FGF11 FGFR3 FGFR4 FHIP2A FHIP2B FHIT FHL2 FIGNL1 FIS1 FKBP10 FKBP1B FKBP2 FKBP8 FKRP FLT3LG FLT4 FLYWCH2 FNDC10 FNDC3B FNIP1 FOS FOSB FOXN2 FOXP1 FOXP4 FRAT2 FRMD4A FRMD4B FRMD6 FRS2 FSTL1 FZD6 G3BP2 G6PC3 GAA GABRQ GALNT7 GAMT GANAB GAREM1 GAS2L3 GBP3 GCNT3 GCNT4 GCOM1 GDI1 GEM GIGYF1 GJD3 GKAP1 GLI1 GLI4 GLIPR1L1 GLIS3 GNA11 GNB1L GNG7 GOLGA2 GP1BA GPAA1 GPAT3 GPC3 GPR137 GPR137B GPR37 GPR39 GPR63 GPRC5A GPRIN1 GPSM1 GRAMD2A GRAMD4 GRB7 GRID2IP GRIK5 GRIN1 GRIN2B GRIN2C GRIPAP1 GRK4 GSTZ1 GTPBP2 GTPBP3 GXYLT2 GYS1 H2AJ H2BC21 H2BC5 HABP4 HACL2 HAGH HAGHL HARS1 HAS2 HCN1 HCN2 HDAC10 HDAC11 HDGFL2 HELB HES2 HES4 HES7 HEXD HHIPL2 HIF1A HIPK3 HLA-C HLA-DRB3 HMG20B HMGCR HMGCS1 HMMR HOOK2 HOXA6 HOXA9 HOXB4 HOXB6 HOXC10 HOXC4 HPX HR HRNR HSD17B1 HSD17B7 HSF4 HSPA4L HTR1B HTRA3 HYAL3 ICAM5 IDI1 IER2 IFNE IFT140 IFT27 IFT43 IFT70A IFT81 IGFBP6 IKBKG IL11 IL15 IL18 IL18R1 IL1R2 IL1RAP IL31RA IL6ST INO80B INSL3 IPO8 IRF2 IRF3 IRX4 ITGA2 ITGA2B ITGAX ITGB1 ITGB3 JAG2 JAZF1 JHY JMJD4 JOSD2 JUN KANK3 KATNAL1 KCNAB1 KCNC3 KCNK9 KCNQ3 KCNQ4 KCP KCTD12 KCTD13 KCTD3 KCTD6 KDM2B KDM6B KHNYN KIAA1549L KIF1C KIF26A KIF9 KIFC2 KISS1R KLC2 KLC4 KLF16 KLHDC3 KLHDC8B KLHL11 KLHL15 KLHL28 KLHL32 KLHL35 KLK8 KPNA1 KPTN KRCC1 KREMEN2 KRT80 L1CAM L3MBTL1 LAMA5 LAMB2 LAMC2 LAMP3 LAMTOR4 LAPTM5 LCORL LCP1 LEPR LGR4 LHX5 LIAT1 LIF LIFR LIMCH1 LIME1 LIMK1 LIN7A LIPG LMF2 LMNB2 LMO7 LMTK1 LMTK3 LNX1 LOC730098 LONP1 LOX LOXL4 LPCAT1 LPIN3 LRIG1 LRIG3 LRP12 LRRC15 LRRC23 LRRC40 LRRC45 LRRC4B LRRC56 LRRC58 LRRC8B LRRCC1 LRSAM1 LSM7 LSR LTK LUC7L2 LYRM9 LZTFL1 LZTR1 LZTS1 MAD1L1 MAF1 MAFF MAFK MAL2 MAN2B1 MAN2C1 MAP1LC3B2 MAP2K2 MAP2K7 MAP3K1 MAP3K10 MAP3K20 MAPK11 MAPK12 MAPK8 MAPK8IP3 MAPRE3 MARCHF4 MARK4 MARVELD3 MASP2 MATCAP1 MAZ MBD3 MBD6 MBNL2 MBNL3 MBOAT1 MBOAT7 MCF2L MCRIP1 MCRIP2 MDK MED11 MED12L MED28 MEGF6 MEIS3 MELTF MESP1 MET METAP1 METTL27 MEX3D MIB2 MICOS13 MID2 MIDN MISP3 MITF MKNK2 MLYCD MMD MMGT1 MNX1 MOB2 MOGS MORF4L1 MORN1 MORN3 MOXD1 MPND MPST MRFAP1 MRPL1 MRPL23 MRPL24 MRPL28 MRPL4 MRPS25 MRPS26 MRPS34 MSLN MSMO1 MSTO1 MSX1 MT1B MTA1 MTHFR MTM1 MTSS2 MVB12A MXD3 MXRA8 MYBPH MYH14 MYL5 MYL6B MYO15B MYO1F MYPOP MZF1 MZT2A NAA38 NAALAD2 NAB2 NACC2 NADSYN1 NAPG NAT14 NBEAL2 NCAM1 NCDN NCEH1 NCKAP5L NCKIPSD NCOR2 NCR3LG1 NDNF NDRG4 NDUFA1 NDUFA13 NDUFA7 NDUFB7 NDUFS6 NDUFV1 NECAB2 NEDD8 NEIL1 NEK3 NEK7 NEK8 NEURL3 NFE2L3 NFIB NFIL3 NFIX NFKBIB NFS1 NFYB NHS NHSL1 NINL NIT1 NKX2-8 NKX6-1 NLRP6 NME2 NME3 NMI NOTCH2 NOTCH2NLA NOXA1 NOXO1 NPDC1 NPEPL1 NPPA NR3C1 NR4A2 NRBP2 NRP2 NT5E NUDCD3 NUDT22 NUDT3 NUF2 NXPE3 NXT2 NYAP1 OBSL1 ODAD3 OGFOD2 OGFR OLFM2 ONECUT3 OPHN1 OPLAH OR51Q1 ORC3 OSBPL5 OSMR OST4 OSTM1 OTX1 OXLD1 P2RY1 P3H1 PABPC1L PABPN1 PAG1 PAGR1 PALD1 PALM PALM3 PAOX PAQR4 PAQR6 PAQR9 PARD6A PARD6B PARM1 PARP11 PARP12 PAX6 PAX8 PBK PCBP4 PCDH19 PCED1A PCK2 PCNT PCNX3 PCSK4 PCSK7 PCYOX1 PDCD6IP PDE4D PDE5A PDF PDZD7 PET100 PET117 PEX16 PEX6 PFDN1 PFDN4 PFKL PGAM2 PGAP6 PGGHG PGLS PGLYRP1 PGM2L1 PHAF1 PHETA1 PHF1 PHF24 PHF7 PHLDA1 PHLDB3 PHOSPHO2 PHPT1 PHRF1 PIF1 PIGH PIK3AP1 PIKFYVE PIM3 PIN1 PIN4 PITPNM3 PITX1 PIWIL2 PKIA PLCB2 PLCB3 PLCD3 PLD2 PLEKHA1 PLEKHH2 PLEKHH3 PLEKHJ1 PLIN5 PLK1 PLPPR4 PLSCR4 PLXNA1 PLXNB3 PMAIP1 PMVK PNKP PNPLA7 PNPLA8 POLR2A POLR2E POLR2F POLR2L POLR3H POLRMT POMGNT1 POMK PPCDC PPDPF PPFIA3 PPM1J PPM1M PPM1N PPOX PPP1R14B PPP1R14C PPP1R15A PPP1R16A PPP1R18 PPP1R37 PPP1R9B PPP2R1B PPP6R2 PQBP1 PRDX5 PRELID2 PRICKLE4 PRKAR1B PRKCQ PRKCSH PRMT6 PRODH PRPF31 PRPH PRR22 PRRG2 PRSS23 PRSS35 PRSS53 PRX PSD PSKH1 PSMB10 PSMC3 PSMG4 PTAR1 PTBP2 PTCH2 PTGER2 PTH2 PTMS PTPN1 PTRH1 PTTG1 PYCR1 QRICH2 QTRT1 R3HCC1 R3HDM4 RAB13 RAB1B RAB21 RAB27A RAB27B RAB31 RAB37 RAB3D RABAC1 RABEP2 RABL2A RABL2B RABL6 RAC3 RAD18 RAD51AP1 RADX RAET1E RAG1 RALY RAPGEF1 RARG RASA2 RASGRP1 RASSF5 RASSF6 RASSF7 RB1 RBCK1 RBP1 RBP5 RCC1L RD3 RDX RECQL4 REEP1 RELL2 REPS2 REX1BD RFNG RGL1 RGL3 RGS16 RGS19 RGS2 RHBDD3 RHBDL1 RHCE RHOB RHOBTB1 RHPN1 RILPL1 RILPL2 RIMKLA RIMOC1 RIMS2 RND3 RNF152 RNF182 RNF215 ROBO3 ROMO1 RP2 RPE65 RPL11 RPL36 RPL8 RPP25L RPS10 RPS6KA4 RPUSD1 RPUSD3 RRAGC RRAS RSKR RSPH1 RUMY1 RUMY3 RUVBL2 RXRB RYR1 S100A2 S100A6 SACK1B SAMTOR SART1 SAT1 SATB2 SAXO4 SBK1 SC5D SCG3 SCML2 SCN4A SCNN1D SDE2 SDF2L1 SDSL SEC24D SECISBP2L SECTM1 SELENOH SEMA3C SEMA4G SERF2 SERPINB8 SERPINB9 SERPINE1 SEZ6L2 SF3A2 SF3B1 SFN SGCB SGK1 SGMS2 SGO1 SGO2 SH2B1 SH3BGRL2 SHANK1 SHARPIN SHF SHISA8 SIL1 SIRT2 SIRT5 SIRT6 SKAP1 SKIDA1 SKIL SLC10A5 SLC12A7 SLC16A7 SLC16A8 SLC17A9 SLC1A2 SLC1A5 SLC22A31 SLC25A29 SLC25A34 SLC25A48 SLC26A3 SLC27A1 SLC27A5 SLC2A12 SLC2A4RG SLC30A7 SLC33A2 SLC38A10 SLC41A1 SLC44A3 SLC4A8 SLC52A2 SLC67A1 SLC6A8 SLC9A3 SLC9A6 SLC9D1 SLFN12 SLX4 SLX9 SMAD3 SMAD7 SMARCD1 SMIM1 SNAPC4 SNCG SNPH SNTA1 SNX22 SNX8 SORL1 SOX12 SOX4 SPAG4 SPATA20 SPATA6L SPATC1 SPC25 SPEG SPHK2 SPINDOC SPNS2 SPOCK2 SPPL2B SPRR2D SPSB2 SPTBN4 SRD5A1 SRGAP1 SRMS SRRM1 SSBP4 SSH3 SSTR5 STAG2 STAMBPL1 STARD4 STAT3 STAT4 STK11 STK25 STK32C STK40 STMN1 STUB1 STX1A STX4 STYXL1 SULT1A1 SULT1C2 SULT2B1 SUMF1 SURF2 SURF6 SUSD4 SYCP2L SYNE4 SYNGAP1 SYNPO SYP SYTL1 TAF10 TAFA2 TAGLN TBC1D10B TBC1D16 TBC1D9B TBL1XR1 TCF20 TCF3 TCF7L1 TCIRG1 TCOF1 TECPR1 TEDC1 TERF1 TESC TESK1 TET1 TFAP2E TFAP4 TGFBI TGFBR3 TGFBR3L TGM1 THAP10 THBS3 THOP1 TIMM13 TIMM8B TKTL1 TLE5 TLR1 TLR3 TLR9 TM7SF2 TMC5 TMEFF1 TMEM127 TMEM141 TMEM154 TMEM160 TMEM161A TMEM170B TMEM238 TMEM240 TMEM250 TMEM256 TMEM37 TMEM42 TMEM74B TMEM79 TMEM88 TMEM97 TMOD2 TMPRSS13 TMPRSS4 TMPRSS5 TMSB10 TMSB15A TMUB1 TNFAIP3 TNFRSF25 TNFSF18 TNFSF4 TNK2 TNNI3 TNNT1 TNXB TOGARAM1 TOMM22 TOP1MT TOR4A TP53I13 TP53I3 TPM2 TPM4 TPST1 TRABD TRADD TRAF2 TRAM1 TRAPPC12 TRAPPC5 TRAPPC6A TRIB3 TRIM46 TRIM56 TRIML2 TRIOBP TRIP6 TRIR TRMT61A TRPM4 TSC22D4 TSLIG3B TSNAXIP1 TSPAN17 TSPAN7 TSPO TTC16 TTC21A TTK TUBAL3 TUFT1 TWF1 TWSG1 TXNRD1 TXNRD3 TYMP UBALD1 UBXN11 UCN2 UGT8 UHMK1 ULK1 ULK3 UMAD1 UNC45A UNC5CL UNKL UPK3BL2 UQCC5 VANGL1 VASP VBP1 VGF VPS37D VPS4A VPS53 VPS54 VPS9D1 VSIG10L VSIG8 VWA5A WBP1 WDR27 WDR74 WDR90 WNT9A WTIP WWC3 XK XPC YAE1 YAP1 YJEFN3 YOD1 ZBED6 ZBTB18 ZBTB41 ZBTB42 ZC2HC1A ZC3H10 ZCCHC2 ZCCHC3 ZDHHC1 ZDHHC11 ZDHHC16 ZDHHC18 ZDHHC8 ZFP36 ZFP41 ZFTA ZFTRAF1 ZFYVE19 ZFYVE21 ZGPAT ZNF132 ZNF133 ZNF134 ZNF17 ZNF18 ZNF205 ZNF219 ZNF267 ZNF280C ZNF316 ZNF358 ZNF385A ZNF425 ZNF428 ZNF444 ZNF460 ZNF469 ZNF510 ZNF512B ZNF524 ZNF532 ZNF554 ZNF585B ZNF589 ZNF594 ZNF599 ZNF616 ZNF623 ZNF628 ZNF629 ZNF644 ZNF658 ZNF668 ZNF670 ZNF696 ZNF721 ZNF76 ZNF764 ZNF816 ZNF837 ZNF84 ZNF852 ZNF862 ZNF865 ZNF875 ZP3 ZSCAN2 ZSCAN29 ZSWIM9 ZW10
